Paper: PMC7520261
Gene lists read by software from the paper's tables and supplementary files (Rummagene). Names were converted to human gene symbols, whatever the organism studied; row order is not kept.

Column: CAM4-9-6694.nxml--Immune_cell
Caption: set of immune cells in LUAD as well as normal samples using GEPIA2 (Table **4**)  The correlations between TOX and gene markers of immune cells in LUAD and normal by GEPIA2CorB cellCD19FCRL2MS4A1KIAA0125TNFRSF17TCL1ASPIBPNOCT cellCD3DCD3ESH2D1ATRAT1CD3GCD8+ T cellCD8BEffector T cellFGFBP2FCGR3AEffector memory T cellDUSP4GZMKGZMAIFNGCentral memory T cellSELLIL7RResident memory T cellITGAECXCR6MYADMExhausted T cellTIGITLAG3PD‐1 (PDCD1)CXCL13LAYNResting Treg T cellIL2RAEffector Treg T cellCTLA4CCR8TNFRSF9Th1TNFMacrophageCD84CD163MS4A4ANeutrophilsSIGLEC5CSF3RFCARFCGR3BCEACAM3S100A12Dendritic cellCD209HSD11B1Natural killer cellXCL2NCR1Mast cellTPSAB1CPA3MS4A2HDC
Genes (51): CCR8, CD163, CD19, CD209, CD3D, CD3E, CD3G, CD84, CD8A, CD8B, CEACAM3, CPA3, CSF3R, CTLA4, CXCL13, CXCR6, DUSP4, FCAR, FCGR3A, FCGR3B, FCRL2, FGFBP2, GZMA, GZMK, HDC, HSD11B1, IFNG, IL2RA, IL7R, ITGAE, LAG3, LAYN, MS4A1, MS4A2, MS4A4A, MYADM, NCR1, PNOC, S100A12, SELL, SH2D1A, SIGLEC5, SPIB, TCL1A, TIGIT, TNF, TNFRSF17, TNFRSF9, TPSAB1, TRAT1, XCL2
